Paper: PMC11753601
Gene lists read by software from the paper's tables and supplementary files (Rummagene). Names were converted to human gene symbols, whatever the organism studied; row order is not kept.

Column: ANIE-64-e202416082-s001.pdf-16-Unnamed_0
Genes (42): ACAP3, ACAT2, ARTN, BHLHE40, CITED4, DHRS3, EGLN1, ESPN, FDPS, FGFBP1, FOXD1, H3-3A, HES4, HES6, HMGCR, HMGCS1, HSD17B7, ID2, ID3, IL17RC, INSIG1, JUN, LPIN1, MAB21L4, MDFI, MNX1, MSMO1, NDUFA2, PCSK9, RGS14, RHOBTB3, RNF223, SAP30, SFN, SKIL, SORCS2, STARD4, STBD1, TENT5B, TM4SF1, TMEM158, TNFRSF9

Column: ANIE-64-e202416082-s001.pdf-17-ENSG00000001630
Genes (50): ALDOC, ARC, CAVIN3, CCDC102A, CCDC85B, CDC42BPG, DHCR7, DUSP8, EBP, EEIG1, ENDOG, FADD, FAM117A, FAM171A2, FASN, FDFT1, GLIS2, IRS2, ITPKA, KIAA1217, KRTAP2-3, MAFA, MEPCE, MROH6, MVD, MVK, NEURL1, NFKB2, NPW, NRARP, NUDT8, PABPN1, PC, PCYT2, PGP, PLAU, PLEKHH3, PPP1R14B, PRR15, SEMA7A, SERF2, SLC2A6, SPATA2L, TIGD5, TM7SF2, TUBA1A, VGF, ZFPM1, ZFTA, ZNF219

Column: ANIE-64-e202416082-s001.pdf-18-ENSG00000130584
Genes (46): ABHD17A, ACSS2, ADAT3, APOE, BBC3, BICRA, BIK, BRSK1, C22orf23, CBARP, CEBPB, CHCHD10, CRLS1, CTU1, DACT3, FSTL3, FUT1, ICAM5, ID1, JUNB, JUND, LDLR, LMTK3, LSS, MEX3D, NDUFS7, NPAS1, NRTN, PDXP, PHLDB3, PLA2G3, PPP1R13L, PPP1R15A, PTGER1, RELB, SCARF2, SHANK3, SHISA8, SREBF2, STK11, TMEM160, TMEM238, TPGS1, UBE2S, WNT7B, WTIP

Column: ANIE-64-e202416082-s001.pdf-19-Unnamed_0; ANIE-64-e202416082-s001.pdf-19-Symbol
Genes (28): ARTN, DHCR24, EGLN1, FAM131C, FGFBP1, FNDC10, FOXD1, FOXO6, GPR153, H3-3A, HES6, HMGCS1, HSD17B7, ID2, ID3, IKBKE, MSMO1, MXD4, NDUFA2, NHSL3, PCSK9, RHOBTB3, RNF223, SFN, TENT5B, TLX3, TMEM158, ZNF362

Column: ANIE-64-e202416082-s001.pdf-20-ENSG00000181577; ANIE-64-e202416082-s001.pdf-20-LINC03040
Genes (32): ARC, ARHGEF5, C1QL4, CDKN1C, CLDN3, CLDN4, DHCR7, FDFT1, FRAT2, INSIG1, L1CAM, MAFA, MLXIPL, MNX1, MVK, NEURL1, NRARP, NTNG2, OASL, PC, PHLDA2, PPP1R14B, PRAG1, SCD, SCNN1A, SLC2A6, STX11, TIGD5, TM7SF2, UCP2, VGF, ZFTRAF1

Column: ANIE-64-e202416082-s001.pdf-21-ENSG00000167588; ANIE-64-e202416082-s001.pdf-21-GPD1
Genes (29): ADAMTS7, ALDOC, C1QL1, CACNA1G, CACNA1H, CEBPB, ERG28, FAM117A, FAM171A2, FASN, ID1, IRS2, KRTAP3-1, LAMA5, MAZ, MVD, NPW, PCYT2, PFDN4, PKD1, PPL, SERF2, SOX12, SPIRE2, TUBA1A, ZBTB46, ZFPM1, ZNF219, ZNF516

Column: ANIE-64-e202416082-s001.pdf-22-ENSG00000131069; ANIE-64-e202416082-s001.pdf-22-ACSS2
Genes (32): ABHD17A, ARVCF, BBC3, BCL3, BICRA, BRSK1, CBARP, CHCHD10, CIC, FBXO46, GDF15, JUND, LDLR, LMTK3, MEX3D, MTMR3, PALM, PDXP, PLA2G3, PPP1R13L, PRR36, PTGER1, SHANK3, SHC2, SHISA8, SREBF2, TMEM238, TPGS1, UBE2S, WNT7B, ZNF414, ZNF865

Column: ANIE-64-e202416082-s001.pdf-24-Cholesterol
Genes (42): ACAT2, ACSS2, ALDOC, ATF3, ATF5, CHKA, CLU, CXCL16, CYP51A1, DHCR7, EBP, ECH1, ERRFI1, FABP5, FASN, FBXO6, FDFT1, FDPS, HMGCR, HMGCS1, HSD17B7, IDI1, LDLR, LGALS3, LGMN, LSS, MVD, MVK, NSDHL, PCYT2, PLAUR, PMVK, PNRC1, PPARG, SC5D, SCD, SREBF2, STARD4, TM7SF2, TMEM97, TNFRSF12A, TRIB3

Column: ANIE-64-e202416082-s001.pdf-24-TNF-alpha
Genes (42): AREG, ATF3, B4GALT5, BCL3, BHLHE40, CDKN1A, CEBPB, CEBPD, DUSP1, DUSP2, DUSP4, DUSP5, F3, GADD45A, IER3, IER5, IRS2, JUN, JUNB, KLF6, LAMB3, LDLR, MAFF, MARCKS, NFKB2, NFKBIE, NR4A1, PHLDA2, PLAU, PNRC1, PPP1R15A, RELB, SDC4, SLC2A6, SPHK1, SQSTM1, TNFAIP2, TNFRSF9, TNFSF9, TNIP2, TUBB2A, VEGFA

Column: ANIE-64-e202416082-s001.pdf-24-Protein
Genes (42): ADAM10, AP1G1, AP2B1, AP2M1, AP3S1, ARCN1, ARFGEF2, ARFIP1, BET1, CAV2, CLN5, CLTC, COPB1, COPB2, CTSC, DNM1L, GOSR2, LAMP2, LMAN1, M6PR, MAPK1, OCRL, PPT1, RAB14, RAB2A, RPS6KA3, SCRN1, SEC22B, SEC31A, SNX2, STAM, STX12, TMED10, TMED2, TMX1, TOM1L1, TPD52, USO1, VAMP3, VAMP4, VPS45, ZW10

Column: ANIE-64-e202416082-s001.pdf-24-Hypoxia
Genes (42): AKAP12, ALDOC, ANGPTL4, ATF3, B3GALT6, BHLHE40, CAVIN1, CAVIN3, CDKN1A, CDKN1C, DDIT3, DDIT4, DUSP1, F3, GPC1, HK2, HMOX1, IDS, IER3, IRS2, JUN, KLF6, MAFF, MT1E, MT2A, MYH9, NDRG1, PDGFB, PFKP, PLAUR, PNRC1, PPP1R15A, PRDX5, SAP30, SCARB1, SDC4, SLC25A1, STBD1, STC2, TNFAIP3, VEGFA, VHL

Column: ANIE-64-e202416082-s001.pdf-24-Myogenesis
Genes (42): ACHE, AGRN, APP, BAG1, BHLHE40, CACNA1H, CDKN1A, CFD, CHRNB1, CLU, CNN3, COL6A2, CTF1, DES, DMPK, FDPS, FLII, GSN, HBEGF, HDAC5, ITGB5, KCNH2, KIFC3, KLF5, LAMA2, LPIN1, MEF2D, MYH9, NOTCH1, OCEL1, PC, PLXNB2, PTP4A3, SCD, SORBS3, SPEG, SPHK1, STC2, SYNGR2, TGFB1, TNNT1, TPM2

Column: ANIE-64-e202416082-s001.pdf-24-Apoptosis
Genes (42): ADD1, APP, ATF3, BCL2L1, BIK, CASP9, CDC25B, CDKN1A, CFLAR, CLU, CYLD, DDIT3, DFFA, EBP, EGR3, ENO2, ERBB2, FDXR, GADD45A, GSN, H1-0, HMOX1, HSPB1, IER3, IRF1, ISG20, JUN, KRT18, LGALS3, LMNA, MCL1, PDCD4, PLAT, RARA, SC5D, SQSTM1, TAP1, TIMP2, TNFRSF12A, TSPO, VDAC2, XIAP

Column: ANIE-64-e202416082-s001.pdf-24-Estrogen
Genes (42): AKAP1, AMFR, AREG, ARL3, ASB13, BAG1, BHLHE40, BLVRB, CELSR1, CLIC3, DHCR7, ELF3, ESRP2, FASN, FDFT1, FOXC1, KCNK5, KDM4B, KRT15, KRT18, KRT19, KRT8, MYBBP1A, MYC, MYOF, NADSYN1, NBL1, PLAAT3, RARA, RHOD, SCARB1, SCNN1A, SFN, SLC2A1, SLC7A5, STC2, SYBU, SYT12, TJP3, TSKU, TUBB2B, UGCG

Column: ANIE-64-e202416082-s001.pdf-24-G2-M
Genes (42): AURKA, BARD1, BUB1, CCNA2, CCNB2, CDC20, CDC27, CDK1, CDKN3, CHEK1, CKS2, DBF4, EXO1, FBXO5, G3BP1, H2AZ1, HMMR, HSPA8, HUS1, KIF2C, KPNA2, MAD2L1, NEK2, NUP98, ORC5, PBK, PRIM2, PRMT5, PTTG1, RAD21, RPA2, SLC38A1, SRSF1, SRSF10, SS18, STIL, SYNCRIP, TFDP1, TRA2B, TRAIP, TTK, XPO1

Column: ANIE-64-e202416082-s001.pdf-24-Androgen
Genes (14): AKAP12, DBI, DHCR24, FADS1, HMGCR, HMGCS1, IDI1, INSIG1, KRT19, KRT8, NDRG1, SCD, SRF, STK39

Column: ANIE-64-e202416082-s001.pdf-24-Estrogen_1
Genes (42): AMFR, AREG, ARL3, BAG1, BLVRB, CLIC3, COX6C, CPE, CYP26B1, DCXR, DHCR7, DLG5, DUSP2, FABP5, FDFT1, FOXC1, GJB3, IMPA2, ISG20, KCNK5, KRT19, LAMC2, LLGL2, LSR, MDK, MYOF, NAB2, NBL1, NCOR2, PDCD4, PKP3, PLAAT3, PTPN6, SCARB1, SCNN1A, SEMA3B, SFN, SLC7A5, ST14, TJP3, XRCC3, ZFP36

Column: ANIE-64-e202416082-s001.pdf-24-TGF-beta
Genes (7): ID1, ID2, ID3, KLF10, RHOA, SKIL, UBE2D3

Column: ANIE-64-e202416082-s001.pdf-24-Mitotic
Genes (42): ABL1, ARF6, ARHGAP27, ARHGAP4, ARHGDIA, ARL8A, BCAR1, BCR, CDC42EP1, CEP131, CEP250, CLIP1, CLIP2, CNTRL, CNTROB, CTTN, CYTH2, EZR, FLNA, FSCN1, GSN, ITSN1, MAP1S, MAP3K11, MARCKS, MARK4, MID1IP1, MYH10, MYH9, MYO9B, NCK2, NUMA1, PCNT, RHOF, SAC3D1, SEPTIN9, SPTBN1, SUN2, TAOK2, TRIO, VCL, WASF2

Column: ANIE-64-e202416082-s001.pdf-24-IL-
Genes (30): CCR1, CD14, CSF1, CSF3R, CXCL1, CXCL11, DNTT, GRB2, HMOX1, IL15RA, IL17RA, IL1B, IL1R1, IL4R, IRF1, JUN, LTB, LTBR, MAP3K8, PDGFC, PIK3R5, PTPN1, SOCS1, SOCS3, STAT3, TGFB1, TNFRSF12A, TNFRSF1A, TNFRSF21, TYK2

Column: ANIE-64-e202416082-s001.pdf-24-Adipogenesis
Genes (42): ACLY, ACO2, ADIPOR2, ALDH2, ANGPTL4, APLP2, APOE, BAZ2A, CAVIN1, CCNG2, CDKN2C, CHCHD10, CYC1, DHCR7, ECH1, ELOVL6, ESRRA, GADD45A, GPAT4, IDH1, ITSN1, LIPE, MGLL, MTARC2, NDUFB7, PDCD4, PEX14, PFKL, PIM3, POR, PPARG, RAB34, RMDN3, RREB1, SCARB1, SLC25A1, SOWAHC, TKT, TST, UBC, UCP2, VEGFB

Column: ANIE-64-e202416082-s001.pdf-24-DNA
Genes (32): AAAS, AK3, ARL6IP1, CMPK2, DAD1, DDB1, DGUOK, EIF1B, ERCC8, GTF2A2, GTF2H5, HPRT1, MPC2, MRPL40, NCBP2, NPR2, NT5C3A, NUDT21, POLA1, POLR2K, RALA, RFC3, RFC5, RPA2, RRM2B, SEC61A1, SMAD5, SRSF6, TAF9, TMED2, TYMS, ZWINT

Column: ANIE-64-e202416082-s001.pdf-25-PLAUR
Genes (36): BTG1, CCN1, CFLAR, CSF1, EFNA1, EGR1, EGR3, EHD1, FJX1, FOSB, FOSL1, HBEGF, IER2, KDM6B, KYNU, LIF, MAP2K3, MCL1, MXD1, MYC, NR4A2, NR4A3, PER1, PLK2, SERPINE1, SIK1, SMAD3, SNN, SOCS3, SPSB1, TAP1, TNFAIP3, TNIP1, TSC22D1, ZC3H12A, ZFP36

Column: ANIE-64-e202416082-s001.pdf-25-CCN1
Genes (18): BTG1, CCNG2, CITED2, EFNA1, ENO2, ERRFI1, ETS1, FOXO3, ISG20, JMJD6, NAGK, PFKL, SDC3, SERPINE1, SLC2A1, SLC6A6, TPST2, ZFP36

Column: ANIE-64-e202416082-s001.pdf-25-FOXO4
Genes (25): ADCY9, AKT2, ATP6AP1, BIN1, CKB, COL1A1, EPHB3, GAA, GPX3, LSP1, MAPK12, MYL6B, PDLIM7, PPFIA4, PSEN2, RIT1, SH2B1, SLC6A8, SMTN, SPTAN1, SVIL, TEAD4, TNNC2, TNNI1, VIPR1

Column: ANIE-64-e202416082-s001.pdf-25-PSEN2
Genes (14): BMF, CDKN1B, DAP, F2, GCH1, GPX3, GPX4, MGMT, PDGFRB, PEA15, PLCB2, SPTAN1, TIMP1, TNFSF10

Column: ANIE-64-e202416082-s001.pdf-25-CYP26B1
Genes (28): ABAT, ADCY9, ANXA9, BCL11B, CBFA2T3, CCN5, CLDN7, EGR3, ELF1, FARP1, HR, IGF1R, KAZN, LAD1, LRIG1, MED24, MREG, NCOR2, OLFML3, PTGES, RAB17, SEMA3B, SH3BP5, SIAH2, SLC22A5, SVIL, TBC1D30, WWC1

Column: ANIE-64-e202416082-s001.pdf-25-ODC1
Genes (31): AMD1, AURKB, BUB3, CCNF, CDC7, CUL5, DR1, EGF, EZH2, HNRNPU, KIF11, KIF23, KIF5B, KNL1, MCM6, MNAT1, MTF2, NDC80, ODF2, PLK1, PLK4, POLQ, RACGAP1, RBM14, SMARCC1, SMC4, SQLE, SRSF2, TMPO, TOP2A, TPX2

Column: ANIE-64-e202416082-s001.pdf-25-DYNC1H1
Genes (24): ACTN4, AKAP13, ARAP3, ATG4B, BIN1, CPAP, CSNK1D, DST, DYNLL2, EPB41, FARP1, INCENP, KIF3C, KLC1, LLGL1, LMNB1, MYO1E, PALLD, PIF1, PREX1, RALBP1, RASAL2, SHROOM1, SPTAN1

Column: ANIE-64-e202416082-s001.pdf-25-MIGA2
Genes (7): CD151, GPX3, GPX4, ME1, MGST3, REEP6, SLC1A5

Column: ANIE-64-e202416082-s001.pdf-28-Unnamed_0
Genes (33): ABCA2, ACAT2, ACSS2, ALDOC, CLU, DHCR7, EBP, ECH1, FASN, FBXO6, FDFT1, FDPS, HMGCR, HMGCS1, HSD17B7, IDI1, LDLR, LGALS3, LSS, MVD, MVK, NSDHL, PCYT2, PNRC1, SC5D, SCD, SEMA3B, SREBF2, STARD4, TM7SF2, TMEM97, TP53INP1, TRIB3

Column: ANIE-64-e202416082-s001.pdf-28-Unnamed_1
Genes (87): AMD1, AURKA, AURKB, BARD1, BIRC5, BUB1, BUB3, CBX1, CCNA2, CCNB2, CCNT1, CDC20, CDC27, CDC6, CDC7, CDK1, CDKN3, CHEK1, CKS2, CUL5, DBF4, DKC1, DR1, EXO1, EZH2, FBXO5, G3BP1, GSPT1, H2AZ1, HMGB3, HMGN2, HMMR, HNRNPD, HNRNPU, HSPA8, HUS1, KIF11, KIF20B, KIF23, KIF2C, KIF5B, KNL1, KPNA2, LBR, MAD2L1, MCM6, MNAT1, MTF2, NASP, NDC80, NEK2, NOLC1, NUCLEOLIN, NUP50, ODC1, ODF2, ORC5, ORC6, PBK, PLK1, PLK4, PRIM2, PRMT5, PRP4K, PTTG1, RACGAP1, RAD21, RPA2, SLC38A1, SMC4, SNRPD1, SRSF1, SRSF10, SRSF2, SS18, STIL, STMN1, SYNCRIP, TFDP1, TMPO, TOP1, TOP2A, TPX2, TRA2B, TTK, XPO1, YTHDC1

Column: ANIE-64-e202416082-s001.pdf-28-Unnamed_2
Genes (61): ACHE, ADCY9, AGRN, AKT2, APP, ATP6AP1, BDKRB2, BHLHE40, CACNA1H, CDKN1A, CFD, CHRNB1, CKB, CLU, COL6A2, CRAT, CTF1, DES, DMPK, EPHB3, ERBB3, FDPS, FHL1, FLII, GAA, GSN, HDAC5, IGFBP7, ITGA7, ITGB4, ITGB5, KCNH2, KIFC3, KLF5, LPIN1, LSP1, MAPK12, MEF2D, MYH9, MYLK, MYO1C, NOTCH1, OCEL1, PC, PDE4DIP, PDLIM7, PLXNB2, PTP4A3, SCD, SH2B1, SLC6A8, SORBS3, SPEG, SPHK1, SPTAN1, STC2, SYNGR2, TGFB1, TNNI1, TNNT1, TSC2

Column: ANIE-64-e202416082-s001.pdf-28-via_NF-kB
Genes (86): AREG, ATF3, B4GALT1, B4GALT5, BCL3, BHLHE40, BTG1, BTG2, CDKN1A, CEBPB, CEBPD, CFLAR, CXCL2, DUSP1, DUSP2, DUSP4, DUSP5, EGR1, EGR2, EHD1, F3, FJX1, FOSB, FOSL1, GADD45A, GADD45B, GFPT2, ICOSLG, IER3, IER5, IFIH1, IL15RA, IL1B, IL23A, INHBA, IRF1, IRS2, JAG1, JUN, JUNB, KDM6B, KLF2, KLF6, KLF9, LAMB3, LDLR, LIF, MAFF, MAP2K3, MARCKS, MXD1, MYC, NFKB2, NINJ1, NR4A1, NR4A2, PER1, PHLDA2, PLAU, PMEPA1, PNRC1, PPP1R15A, RELA, RELB, RHOB, SAT1, SERPINE1, SLC2A6, SMAD3, SNN, SOCS3, SPHK1, SPSB1, SQSTM1, TAP1, TGIF1, TNC, TNFAIP2, TNFRSF9, TNFSF9, TNIP1, TNIP2, TRIB1, TUBB2A, VEGFA, ZFP36

Column: ANIE-64-e202416082-s001.pdf-28-Early
Genes (81): ABAT, ABCA3, ADCY9, AFF1, AKAP1, ALDH3B1, AMFR, AQP3, AREG, ASB13, B4GALT1, BCL11B, BHLHE40, BLVRB, CALB2, CBFA2T3, CELSR1, CELSR2, CISH, CLDN7, CLIC3, CYP26B1, DHCR7, ELF3, ESRP2, FARP1, FASN, FDFT1, FLNB, FOXC1, GAB2, GREB1, HR, IGF1R, ITPK1, KAZN, KCNK5, KDM4B, KLK10, KRT15, KRT18, KRT19, KRT8, LAD1, MICB, MYBBP1A, MYC, NADSYN1, NBL1, NCOR2, P2RY2, RAB17, RARA, RET, RHOD, RPS6KA2, SCARB1, SCNN1A, SEMA3B, SFN, SH3BP5, SIAH2, SLC1A4, SLC2A1, SLC37A1, SLC7A5, STC2, SYBU, SYT12, TBC1D30, TGM2, THSD4, TJP3, TPBG, TSKU, TTC39A, TUBB2B, UNC119, WFS1, WWC1, ZNF185

Column: ANIE-64-e202416082-s001.pdf-28-Unnamed_3
Genes (48): ABCA1, ADAM10, ANP32E, AP1G1, AP3B1, AP3S1, ARCN1, ARFIP1, ATP6V1H, BET1, BNIP3, CAV2, CLCN3, CLN5, CLTC, COPB1, COPB2, CTSC, DNM1L, GLA, LAMP2, LMAN1, M6PR, MAPK1, MON2, NAPG, PAM, PPT1, RAB14, RAB22A, RAB2A, RAB5A, RER1, RPS6KA3, SEC31A, SNAP23, SNX2, SOD1, TMED10, TMED2, TMX1, TPD52, TSG101, USO1, VAMP3, VPS45, VPS4B, ZW10

Column: ANIE-64-e202416082-s001.pdf-28-Unnamed_4
Genes (57): AAAS, AK3, ARL6IP1, CMPK2, COX17, DAD1, DDB1, DGUOK, DUT, EIF1B, ERCC8, FEN1, GTF2A2, GTF2B, GTF2H1, GTF2H3, GTF2H5, HPRT1, MPC2, MRPL40, NCBP2, NME1, NT5C3A, NUDT21, NUDT9, PCNA, PDE4B, PNP, POLA1, POLR2C, POLR2H, POLR2K, POLR3C, POLR3GL, PRIM1, RAE1, RALA, RBX1, RFC3, RFC4, RFC5, RPA2, RPA3, RRM2B, SEC61A1, SF3A3, SMAD5, SNAPC5, SRSF6, TAF12, TAF13, TAF9, TMED2, TYMS, UMPS, UPF3B, ZWINT

Column: ANIE-64-e202416082-s001.pdf-28-Unnamed_5
Genes (58): AKAP12, ALDOC, ANGPTL4, ATF3, B3GALT6, BHLHE40, BTG1, CAVIN1, CAVIN3, CCNG2, CDKN1A, CDKN1C, CITED2, DDIT4, DUSP1, EGFR, F3, FOXO3, GAA, GALK1, GPC1, HACL2, HEXA, HK2, IDS, IER3, IRS2, ISG20, JUN, KIF5A, KLF6, KLHL24, LOX, MAFF, MT2A, MYH9, NDRG1, NDST1, NOCT, PDGFB, PFKL, PFKP, PNRC1, PPP1R15A, SAP30, SCARB1, SDC3, SERPINE1, SIAH2, SLC25A1, SLC2A1, STBD1, STC2, TGM2, TPBG, VEGFA, VHL, ZFP36

Column: ANIE-64-e202416082-s001.pdf-28-Late
Genes (59): ABCA3, AFF1, ALDH3B1, AMFR, BLVRB, CD9, CELSR2, CISH, CKB, CLIC3, CPE, CYP26B1, DCXR, DHCR7, DLG5, DUSP2, FARP1, FDFT1, FGFR3, FLNB, FOXC1, GALE, GJB3, HR, IDH2, IMPA2, ISG20, ITPK1, KLK10, KRT19, LAMC2, LLGL2, LSR, MAPK13, MDK, MICB, NAB2, NBL1, NCOR2, PKP3, PLXNB1, PTPN6, RET, RPS6KA2, SCARB1, SCNN1A, SEMA3B, SFN, SIAH2, SLC1A4, SLC7A5, ST14, ST6GALNAC2, TJP3, TPBG, TST, UNC13B, XRCC3, ZFP36

Column: ANIE-64-e202416082-s001.pdf-28-Unnamed_6
Genes (44): ADD1, APP, ATF3, BCL2L1, BIK, CASP9, CDC25B, CDKN1A, CFLAR, CLU, CREBBP, CTH, DAP, EBP, ERBB2, ERBB3, FDXR, GADD45A, GSN, H1-0, HSPB1, IER3, IFITM3, IGF2R, IGFBP6, ISG20, JUN, KRT18, LGALS3, LMNA, MADD, MGMT, PLAT, RARA, RELA, RETSAT, RHOB, SC5D, SPTAN1, SQSTM1, TAP1, TIMP1, TIMP2, TSPO

Column: ANIE-64-e202416082-s001.pdf-28-Unnamed_7
Genes (66): ABL1, ABR, ACTN4, AKAP13, ARAP3, ARHGAP27, ARHGAP4, ARHGDIA, ARHGEF11, ARL8A, ATG4B, BCAR1, BCR, CDC42EP1, CDC42EP4, CEP131, CEP250, CLIP1, CLIP2, CNTRL, CSNK1D, CTTN, CYTH2, DST, DYNC1H1, ESPL1, FARP1, FLNA, FLNB, FSCN1, GSN, HDAC6, KIF1B, KIF22, KIF3C, KLC1, LLGL1, MAP1S, MAP3K11, MARCKS, MARK4, MID1IP1, MYH10, MYH9, MYO1E, MYO9B, NOTCH2, PCNT, PKD2, PLEKHG2, PREX1, RHOF, RHOT2, SAC3D1, SEPTIN9, SHROOM1, SHROOM2, SPTAN1, SPTBN1, SUN2, SYNPO, TAOK2, TRIO, TUBGCP6, VCL, WASF2

Column: ANIE-64-e202416082-s001.pdf-28-Unnamed_8
Genes (21): ACTN1, AKAP12, AKT1, DBI, DHCR24, FADS1, H1-0, HMGCR, HMGCS1, IDI1, INSIG1, KRT19, KRT8, MAP7, NDRG1, PMEPA1, PTK2B, PTPN21, SCD, SRF, ZMIZ1

Column: ANIE-64-e202416082-s001.pdf-28-Response
Genes (35): ADAR, BST2, CNP, DDX60, HELZ2, HLA-C, IFI27, IFI35, IFIH1, IFIT3, IFITM1, IFITM3, IL15, IL4R, IL7, IRF1, IRF7, ISG15, ISG20, LGALS3BP, MOV10, MVB12A, OASL, OGFR, PARP12, PARP14, PARP9, SP110, STAT2, TAP1, TDRD7, TMEM140, TRIM21, TRIM25, TRIM26

Column: ANIE-64-e202416082-s001.pdf-28-Catenin_Signaling
Genes (18): AXIN1, CSNK1E, DVL2, FRAT1, FZD1, HDAC11, HDAC5, JAG1, JAG2, MAML1, MYC, NCOR2, NKD1, NOTCH1, PPARD, PTCH1, TCF7, WNT6

Column: ANIE-64-e202416082-s001.pdf-28-Unnamed_9
Genes (10): ID1, ID2, ID3, KLF10, RHOA, SKIL, SMAD1, SMURF2, THBS1, UBE2D3

Column: ANIE-64-e202416082-s001.pdf-29-SLC12A2
Genes (10): CCND1, CCNF, CUL3, CUL4A, MAP3K20, MAPK14, MYBL2, PAFAH1B1, SMC2, TRAIP
